Paper: PMC11630960
Source: Rummagene, which extracts columns of genes from supplementary tables. Genes are given as human symbols even where the study used another organism, and not in the table's order.

Column: medi-103-e40632.nxml-Table_1-Gene
Genes (20): ABCC3, ARL9, CLEC18C, CMKLR2, EMP3, EN1, FBXO39, HOXD12, IGFBP2, MEOX2, PLAUR, PODNL1, POTEI, PRR33, RAB42, RARRES1, SAA1, SPAG4, STAP1, TNFAIP6
